Paper: PMC4498151
Gene lists read by software from the paper's tables and supplementary files (Rummagene). Names were converted to human gene symbols, whatever the organism studied; row order is not kept.

Column: ddv077.nxml--Gene
Caption: (PP0), association with exactly one trait (PP1 + PP2) and association with both traits (PP**3**)  Six genes showing evidence for colocalisation between gene expression and disease with PP3 + PP4 ≥ 0.99 and PP4/PP3 ≥ 5 and three genes with weaker evidence (PP3 + PP4 ≥ 0.90 and PP4/PP3 ≥ 3)AssocADAM15RGS1CARD9LTBRCTSHSYNGR1BLKFAM164AFAM119B
Genes (9): CARD9, ZC2HC1A, SYNGR1, RGS1, BLK, ADAM15, EEF1AKMT3, LTBR, CTSH
